Paper: PMC3464192
Source: Rummagene, which extracts columns of genes from supplementary tables. Genes are given as human symbols even where the study used another organism, and not in the table's order.

Column: pcbi.1002709.s018.xls-Sheet1-Gene
Caption: **Tables S10**  670 disease mutations from UniProt predicted to result in a D→O transition.(XLS)  Click here for additional data file
Genes (373): RPS6KC1 F13A1 GCK ENG UGT3A2 OCA2 ANK2 GPR143 VAPB NPC1 PRICKLE1 SAV1 VWF MAST4 GALC SRY MACF1 ATP7A PFKM ITGA2B RAG1 MOCS1 GLRA1 GLA SOX9 BFSP2 RDH5 TNNT2 TTN EIF2B4 TSEN34 AGGF1 CDH23 LBR SUOX SLC3A1 IRF6 HAMP IL7R CFH CDC14A MYO7A ABCA12 PRNP NOG PLG JAG1 PKHD1 ZDHHC2 PKD1 GPI HSD11B2 NLRP3 TTLL3 ERCC6 EYA1 GSE1 ANKK1 AKAP6 SOD1 TYMP CPT2 XRCC1 TOMM40L MT-ND2 GH1 RIF1 TCAP SETX ABCD1 CDH15 ERICH1 MVK HNF4A SH2D1A TPI1 QDPR UNC13B PTPN11 GSS DSP BTK SH3TC2 PCCA POU3F4 OTC EPAS1 DOCK4 ADA CYP21A2 TSHR BRIP1 PRRC2A TNNI3K MECP2 GAA NR3C1 GAN GCH1 PCCB DKC1 GUSB VHL DHCR7 ABCB4 LAMB3 HSD17B3 SOS1 NDUFA2 GNRHR KL ASS1 PKLR QKI GGA3 MYCN SF3A1 PASK DCLK1 PEAK1 BBS2 DCX RPGR MMAA ARX NDP OPTN SPAST ASL ADSL RNASEH2B GNPTAB LAMC1 SPTLC1 EDA ALAS2 STAR WDR49 HSPB1 MTTP LRRFIP1 NIPAL4 PDX1 APC HNF1A SNCAIP SCYL2 ADAMTS13 EMD AQP2 GEN1 SMARCAL1 SGCA PAK3 PKN1 TNFRSF1A IKBKG COX15 PDGFRL PROP1 PROS1 MTUS1 TTR IGHMBP2 WNK1 BBS10 STOX1 USH2A IRS4 FANCD2 PINK1 CHAT PEX5 KCNE3 EXOC4 SRSF6 SBDS FAM107A GLI3 GALK1 CFP NHERF1 KCNQ1 PDHA1 THBS3 MSX2 HMBS ABCC6 TP63 AMH PAX6 SERPINI1 FAS RPE65 RHAG CEP85L MSH6 NPHP4 ASPA TMEM67 GBA1 RYR1 MLH1 NKX2-5 BCS1L STK11 SLC22A5 NHEJ1 PNPLA6 PIGA EDAR NEU1 F11 PLA2G6 POMGNT1 CHEK2 UMPS ACOX1 NR2E3 ARSA SCN4A KCNH2 PEX1 COL17A1 COL7A1 F9 SLC12A3 TSC2 SERPINC1 MYBPC3 IRF8 LRBA MAP3K6 MARK4 HADHB TNNI3 PDZD4 MAPT ATRX TWNK ATP6V1B1 NF1 ALDH3A2 STXBP1 FMO3 SBNO1 L1CAM DES HDC SLC39A4 RS1 RASAL2 ZBTB8B SGK2 SDHAF1 PROC BUB1 GUCY1A2 ALPL ICAM5 CYP1B1 GALNS FOXL2 ACVRL1 ACADVL ATM APOB RAF1 RPS6KA2 CEP290 CHST6 WNK4 DEAF1 KDR GNE PHYH MYL3 ALS2CL DGKG ARSB NR3C2 ITGB4 SLC37A4 WT1 RET ACTA1 FRMD7 BPIFB2 PIK3CA SPEG GLUL DYSF ADAMTSL3 AMPD1 FXN MYO18B PRKAR1A TGFBI BCL11A TRRAP DSG2 STK36 GALT PYGM BTD BRCA1 TTPA HPRT1 TIMP3 ASAH1 CBS EFNB1 KBTBD8 LGR6 SLC7A7 PHKA2 SHOX NPHP3 CFTR FANCA HTATIP2 PMM2 EGFR CYP4F22 PARP1 MYOC STRBP ITGB3 MYO3A CYP17A1 GHR FBXO30 SPTAN1 OSBPL11 IDUA RASGRF2 APOE BRCA2 THRB ACADM UBR4 IDS FLCN RB1 PKP2 EIF2B5 INSL3 MPZ NPC2 CDO1 FLNA MTHFR CLCN7 MSH2 TYR GRM1 G6PC1 PQBP1 MMUT AMT ERCC2 KIF5A MYOT RFX5 ACADS AMHR2 GATA4 CTNNB1 NEK11 CAPN3 SETBP1 NAGLU MCC

Column: pcbi.1002709.s019.xls-Sheet1-Gene
Caption: **S11**  590 disease mutations from UniProt predicted to result in a O→D transition.(XLS)  Click here for additional data file
Genes (323): MKKS MVK DCX COL6A2 IDS CACNA1C DES BRCA2 IDUA HMGCL KCNQ1 PTPN12 F9 GALNS SOX18 ATP8B1 GHRHR SLC12A3 TBK1 ZNHIT2 GFM1 MLH1 ACADVL EDA PRDX5 HGD IL1RAPL2 POR ATL1 CLSTN3 BMPR2 ALDH5A1 LCAT ANG PHKA2 TSC2 MLH3 SMARCAL1 IGHMBP2 NR3C2 PEX7 HSD3B2 SUMF1 ABCB7 TOP1 MFN2 ASPA PRPS1 ADAMTS15 MYO18B CTNNB1 ANTXR2 PCCB GK TYR COCH CHST6 GCDH ADAMTS13 HPRT1 HFE STS NIPBL ADAMTSL2 ADA PRKG2 MMACHC SBNO1 HJV GAA TCOF1 TSHR PCDH19 NPC1 TPP1 L2HGDH HEXA JAG1 GALT TTPA DHCR7 PDE6B SRY RYR1 DARS2 PKLR RRP9 SLURP1 SOS1 WAS PTCH1 ALPL GP1BA QDPR SPAST WASHC5 ABCB4 BCKDHA MMAB EPG5 MYBPC3 RS1 AGXT LDLR OPTN TP63 COL11A2 SGCA ABCC6 TAX1BP1 OPA1 CDH1 ITGB3 GCH1 NEU1 CYP21A2 POLG2 APC PKHD1 CTSH KDR AVPR2 DYSF ASS1 CYP1B1 EDAR RAD54L BBS4 ABCB6 PEAK1 LYST CBS LIFR KIT HMBS ALDH3A2 LRTOMT HLCS RPGR TRAPPC2 MSH2 CNGA2 LPL CHST3 OPA3 SERPINC1 KRT10 PYGM KISS1R SBDS NKX2-5 AMDHD2 MT-ATP6 FN1 EPM2A CCT5 NAGLU PKD1 TSC1 MAD1L1 TF HADHA BRCA1 EIF2B5 VWF DSP MAPT ARSA DMD ADSL POLG GALC NHLRC1 IKBKG SPAG17 G6PC1 NDUFS7 ESRRB TGFBI ITGA2B PARK7 CIITA PKN1 CASR PTPN11 GPI FH ATM RLBP1 EGR2 ERCC2 FAS GBA1 FAH ZNF668 ATP2C1 DGUOK DKC1 SYNE1 AGA VHL UPF3B WT1 TNFRSF1A MATN3 SURF1 CNGB3 CD40LG GDF5 PINK1 SGSH NF1 USH2A ATP6V1B1 KCNV2 MYD88 BTK CFD WWOX CFH ZNF281 TNK1 CHEK2 PHF6 CRLF1 SH2D1A GLA SPTB MYO7A MECP2 HADHB STRADB F12 TRAPPC8 ANOS1 UROD RPS19 HNF1A OAT ARSB CTSC PRKN PCSK9 TIMELESS ENG RAPSN MCFD2 NDP C4orf50 LIPA BEST1 TTN AMH PHGDH PHEX MTTP WNK1 RGS9 CAPN3 GP9 GALE RP2 TET2 SMPD1 DPYS HYCC1 ANK1 EYA1 CFTR PROS1 ACADM GCK WFS1 SERPING1 VWA2 MYOC ALDOB FBN2 PLD2 ABCD1 ZFP64 DCC PMM2 LGI1 MMUT PCBD1 BMP4 OCA2 ECM1 MAN2B1 PTPRD FGF8 RB1 GUSB NEDD4 LAMB2 MEN1 GAMT SUOX COL10A1 ACVRL1 IRF6 PAX6 IL2RG GAN MTM1 SOD1 SOX9 PEX1 TGFBR2 CD40 TTR RET CYBB FSCB ALAS2 SLC7A7 ATP7A CPT1A FER OTC PTEN BCHE
